Paper: PMC8107826
Source: Rummagene, which extracts columns of genes from supplementary tables. Genes are given as human symbols even where the study used another organism, and not in the table's order.

Column: v1.xml-Table_1-Genes
Genes (6): BMP2 GAPDH GDF2 MRC1 RETNLB RUNX2
